Paper: PMC9527247
Gene lists read by software from the paper's tables and supplementary files (Rummagene). Names were converted to human gene symbols, whatever the organism studied; row order is not kept.

Column: 41419_2022_5234_MOESM1_ESM.docx-1-Primers
Caption: The clinical characteristics of these patients (n = 67) are listed in Supplementary Table **1**  supplemental figures and legend
Genes (6): ANPEP, ASF1A, HES1, ITGB3, MYC, TCEAL1
